Paper: PMC4206481
Gene lists read by software from the paper's tables and supplementary files (Rummagene). Names were converted to human gene symbols, whatever the organism studied; row order is not kept.

Column: pone.0111238.s003.xlsx-Supplementary_Table_3-Unnamed_2
Caption: days post exposure showed only 60 genes differentially expressed greater than 2-fold (Table 4, **Table S3**)  List of all named genes correlated with exposure at 14 d post-exposure with a differential expression greater than 2-fold in BoNT/A1-exposed cells when compared to BoNT/A ad -exposed cells. (XLSX)  Click here for additional data file
Genes (58): ACBD5, AFF4, AGGF1, ATRX, BAG4, BICD2, C5orf24, CAMSAP2, CBL, CCDC186, CCDC88A, CDK14, CEP290, CEP350, CLCN5, CLIP1, CPNE3, EIF4G1, ELAVL2, EPRS1, FAF2, FILIP1, HECTD1, HIPK2, HSPA6, HSPH1, IGFBP5, KLF12, KNOP1, KRAS, LCA5, LDB1, LUZP1, MYO6, NEGR1, NES, NFAT5, NRP2, PLEKHA1, PLXNC1, PPP1R10, SCAMP1, SCYL2, SFRP1, SLAIN2, SLC39A6, SLX4IP, SMCHD1, TCF4, TEAD1, TPR, TRAK2, TRIM23, TSHZ2, UBXN4, WNK1, ZNF800, ZXDC

Column: pone.0111238.s001.xlsx-Sorted_by_Expression-Unnamed_3; pone.0111238.s001.xlsx-Sorted_by_Gene_Symbol-Gene_Symbol
Caption: highly regulated genes showed increased expression in BoNT/A1 and BoNT/A ad-exposed neurons (Table 3, **Table S1**)  List of all named genes correlated with exposure at 14 d post-exposure with a differential expression greater than 2-fold in either BoNT/A1 or BoNT/A ad -exposed cells when compared to unexposed cells. The data are represented by two worksheets; the first is sorted by differential expression as determined by BoNT/A1 expression compared to control, and the second is sorted alphabetically by gene symbol. Duplicate entires (distinct probes that target identical genes) are grouped together by outline.(XLSX)  Click here for additional data file
Genes (490): AASDHPPT, ACBD5, ACHE, ACKR3, ACTG2, ADAMTS3, ADCY8, ADCYAP1, ADGRL3, ADRA2A, ADSS1, AFF4, AGGF1, ALCAM, ALDH1L2, ANK2, ANKRD37, ANXA2, ANXA5, API5, ARAP2, ARID5B, ARX, ASS1, ATP1A2, BAG4, BAIAP2L1, BCL11A, BCL11B, BCL2L11, BDP1, BICC1, BICD2, BMPR2, BOK, BRINP2, C22orf42, C2CD2, C5orf22, C5orf24, C8orf34, CA12, CACNA2D3, CACUL1, CADPS, CALB1, CALCR, CALD1, CAMSAP2, CAMTA1, CAPS2, CARD10, CARS1, CBL, CBS, CCDC186, CCDC88A, CCKBR, CCN2, CCND2, CD44, CD47, CD55, CDH18, CDH22, CDH4, CDH6, CDH7, CDH8, CDK6, CDKN1A, CDKN1C, CELF1, CEP290, CEP350, CFAP184, CFAP221, CHRDL1, CHRM3, CHST15, CLCN5, CLIP1, CLMN, CLSTN2, CLYBL, CNR1, COL11A1, COL1A1, COL4A5, COL4A6, COL5A2, COL8A1, COLGALT2, COQ2, CPNE3, CPVL, CRB1, CRH, CRYBG3, CSGALNACT1, CSNK1G1, CSRNP3, CTH, CTSC, CX3CL1, CX3CR1, DAPL1, DCBLD1, DCTD, DIAPH2, DKK3, DLX1, DNAH14, DNAH5, DNASE2B, DSCAML1, DUSP6, EBF1, ECEL1, EDEM3, EEA1, EFEMP1, EFNA5, EFNB2, EGFL6, EGR3, EIF4EBP1, EIF4G1, ELAVL2, ELOVL2, EMX2, ENOX2, EPC1, EPCIP, EPHB2, EPRS1, ERC1, ESRRG, EXD3, FAF2, FAM110C, FAM161A, FAM163B, FAM171B, FAM181B, FAM43A, FAM76B, FAT1, FAT4, FGD3, FGF12, FGF19, FGF3, FGFR2, FILIP1, FN1, FOSL2, FOXP2, FOXP4, FREM2, FRZB, FSD1L, FUT1, FXR1, FYTTD1, FZD7, GABRA1, GAL, GALNT10, GALNT14, GASK1B, GFRA1, GJA1, GJC1, GNAL, GNAS, GNRH1, GPC4, GPR176, GPR88, GRAMD1C, GRIA3, GRM3, GRM7, GRM8, GSDME, GUCY1A1, GYG1, GYG2, HCN1, HEY1, HIPK2, HPCA, HSD17B11, HSPA6, HSPH1, HTR7, IFITM1, IFITM2, IFNLR1, IGFBP2, IGFBP5, IGSF21, IKZF1, IL22, ILRUN, INPP4B, INSM2, ITGA9, JAG1, KCNA1, KCNA4, KCNG3, KCNJ2, KCNJ3, KCNK1, KCNQ5, KIF4A, KLF8, KLHL14, KNOP1, KRAS, KRT18, LACTB, LCA5, LDLRAD4, LGALS14, LHFPL3, LHX2, LHX9, LMO3, LOXL1, LPCAT4, LPL, LPP, LRRC1, LRRTM1, LSM11, LUZP1, MAB21L1, MAFB, MAN1A1, MAN1C1, MAP2K6, MAP7D2, MBP, MC4R, MCTP1, MEF2C, MEGF10, MEIS1, MID1, MN1, MPDZ, MSN, MTARC2, MTHFD2, MYLIP, MYLK, MYO16, MYO5B, MYO6, MYT1L, NCBP2, NCOA3, NDNF, NDP, NDST4, NEGR1, NES, NFATC3, NKAIN2, NKAIN3, NKX2-1, NPAS2, NPY1R, NR2E1, NR4A3, NRGN, NRP1, NRP2, NUDT1, NUDT16, NUDT21, NUP214, OMG, ONECUT1, OTX2, PAPPA, PAWR, PAX6, PCDH18, PCDH20, PCDHAC2, PCOLCE2, PDCD4, PDE1A, PDE1C, PDE5A, PDE7B, PDLIM1, PDP1, PDYN, PDZRN3, PDZRN4, PEG3, PHACTR2, PHGDH, PHLDA1, PHTF1, PHTF2, PI15, PITPNC1, PLA2G4C, PLCE1, PLCH1, PLCXD3, PLEKHA1, PLPP3, PLPP5, PLXNA2, PNOC, POPDC3, POU3F2, POU3F3, PPP1R10, PPP1R17, PPP2R5C, PPP3CB, PRCD, PRDM16, PRICKLE1, PRMT2, PSAT1, PTGER3, PTGER4, PTHLH, PTPN11, PTPRO, PTPRR, PYM1, RAD21, RAMP1, RAP1GDS1, RASGRP1, RBMS1, RBMS3, RBPMS2, RDH10, RERG, RET, RGS8, RIMBP2, RIMKLA, RIOK3, RIOX2, RIT2, RNASEH2B, RPAP3, RPRML, RSPH9, RSRC1, RUNX1T1, RYR2, SALL3, SAMSN1, SART1, SAYSD1, SCAMP1, SCML4, SCN1A, SCN2A, SCRG1, SCYL2, SEMA3C, SEMA3E, SERPINF1, SERTAD4, SERTM1, SETD2, SFRP1, SH2D5, SHC1, SHISA8, SHMT2, SIDT1, SIKE1, SIPA1L2, SLA, SLAIN2, SLC17A6, SLC22A15, SLC30A1, SLC35F3, SLC38A1, SLC39A11, SLC40A1, SLC44A3, SLC4A4, SLC7A11, SLITRK6, SMAD9, SMCHD1, SOAT1, SORCS1, SOWAHA, SOX2, SOX5, SOX6, SPARCL1, SPCS3, SPHKAP, SPINK5, SPON1, SPP1, SPRY2, SPSB4, SST, SSTR2, ST3GAL1, STEAP2, STN1, STPG1, STXBP6, STYK1, SUSD4, SYT6, TAC1, TAFA2, TAGLN, TBC1D19, TBC1D31, TCERG1L, TCF4, TDRD9, TEAD1, TFEB, TFIP11, THAP6, THBS1, THSD4, TLE2, TMCC3, TMEM31, TMEM47, TMEM97, TNC, TNIK, TNMD, TNNI1, TOX2, TP53I3, TPBG, TPR, TRAF5, TRH, TRIM23, TRPC4, TSHZ1, TSHZ2, TSHZ3, TTC12, TUBB6, UBE2J1, UBXN4, UCP2, ULK2, USO1, UST, UTP25, VAV3, VIM, WNK1, WNT5A, ZC2HC1A, ZC3H7A, ZDHHC21, ZEB1, ZEB2, ZFP36L2, ZFPM2, ZIC1, ZIC4, ZNF503, ZNF536, ZNF585A, ZNF738, ZNF800, ZPLD1, ZYG11B
